Paper: PMC13782427
Source: Rummagene, which extracts columns of genes from supplementary tables. Genes are given as human symbols even where the study used another organism, and not in the table's order.

Column: mmc2.docx-1-Name
Genes (11): CCL17, CD163, CD80, CD86, GAPDH, HK2, IL10, IL6, NLRP3, PKM, RXRA
